Gene lists read by software from the paper's tables and supplementary files (Rummagene). Names were converted to human gene symbols, whatever the organism studied; row order is not kept.

Genes (24): PNPLA2, CIDEA, NPR1, CD36, SLC27A1, FITM2, ANGPTL4, GPAM, NPPB, DGAT2, LPL, AQP7, FASN, SREBF1, DGAT1, NPPA, SCD, ACACA, LIPE, ADRB2, PLIN1, MGLL, CIDEC, FABP4
Column: PHY2-6-e13735-s001.docx-0-Unnamed_0
Caption: 22 genes important for uptake, storage, and release of FA by adipose tissue (Table **S1**)  Table S1. List of selected genes important for AT FA handling in humans from the microarray analysis and their log2 expression values  Click here for additional data file

Genes (18): LPL, GPAM, PNPLA2, SREBF1, ADRB2, ANGPTL4, DGAT1, ACACA, PLIN1, CIDEC, MGLL, SCD, AQP7, DGAT2, LIPE, FASN, CIDEA, FITM2
Column: PHY2-6-e13735-s001.docx-0-Unnamed_1

Paper: PMC6041698
